Paper: PMC6173103
Source: Rummagene, which extracts columns of genes from supplementary tables. Genes are given as human symbols even where the study used another organism, and not in the table's order.

Column: fcimb-08-00331.nxml--Gene
Caption: arbitrary values were represented, adjusting for primer efficiencies. Primer sequences are provided in Table **1**  Primer sequence used for qRT-PCRCCL2COX2EGFRIRF7MCL1MUC-1ICAMNFKB (subunit 1)ECADGAPDH*YWH*
Genes (8): CCL2 CDH1 EGFR GAPDH IRF7 MCL1 MT-CO2 MUC1
